Paper: PMC5389788
Gene lists read by software from the paper's tables and supplementary files (Rummagene). Names were converted to human gene symbols, whatever the organism studied; row order is not kept.

Column: pone.0175343.s004.docx-0-Gene
Caption: variants were found in 42 patients (23.3%) in any of the 420 myopathy-related genes (**S4 Table**)  Variants detected by targeted NGS in 180 patients suspected of LGMD.(DOCX)  Click here for additional data file
Genes (28): ANO5 CAPN3 CHRNA1 CLCN1 COL6A1 COL6A2 DES DMD DYSF FKRP FLNC GNE IGHMBP2 ITGA7 KBTBD13 LAMA2 LMNA MYH7 MYOT NEB PLEC POMT1 RYR1 SGCA SGCB SGCD TRIM32 TTN

Column: pone.0175343.s005.docx-0-Gene
Caption: myasthenic syndrome; MYH7 related to Laing distal myopathy; and CLCN1 related to myotonia congenital (**S5 Table**)  Clinical and pathological features of 15 patients with variants of uncertain significance.(DOCX)  Click here for additional data file
Genes (12): CHRNA1 CLCN1 COL6A1 FLNC ITGA7 KBTBD13 MYH7 MYOT NEB PLEC RYR1 TTN

Column: pone.0175343.s001.docx-0-AAAS
Caption: either side of 420 genes known to be associated with common inherited muscular diseases (**S1 Table**)  420 genes included in the neuromuscular disease panel.(DOCX)  Click here for additional data file
Genes (59): ACAD8 ALDOB ALG6 ARHGEF10 ATM BICD2 CACNA1S CCT5 CHRNA1 CLN3 COL6A1 COQ2 COQ8A CRAT DECR1 DNAJB6 DPM1 EGR2 ETHE1 FGA FKTN GALC GLYCTK GYS2 HEXA HNRNPDL HSPB8 ITGA7 KCNE3 KCNQ1 LAMA2 LDHB LRP4 MEGF10 MOGS MPI MUSK MYH3 NEB ORAI1 PEX7 PHKB PLEKHG5 POMK PRPS1 RAPSN SALL4 SCN4A SELENON SH3TC2 SLC25A3 SLC4A1 SOX10 TALDO1 TH TNNT1 TPM1 TTN VCP

Column: pone.0175343.s001.docx-0-AARS
Genes (57): ACADL ALG1 ALG8 ARL6IP1 ATP7A BIN1 CACNB2 CFL2 CHRNB1 CNTN1 COL6A2 COQ6 CRYAB DES DNAJC3 DPM2 EMD EXOSC3 FGD4 FLNA GALE GDAP1 GMPPB HADH HFE HNRNPDL IFRD1 ITGA9 KCNH2 KHK LAMB2 LDHC LRSAM1 MFN2 MPZ MVK MYH7 NEFL OTC PFKM PHKG2 PMM2 POMT1 PRX RBCK1 SBF1 SCN4B SGCA SIL1 SLC25A4 SLC5A7 SPAST TIA1 TNNT2 TPM2 TTR VMA21

Column: pone.0175343.s001.docx-0-ABC1
Genes (58): ACADM AGL ALG12 ALG9 ARSA ATP7B BSCL2 CHAT CHRNB1 COG1 COL6A3 COQ9 CTDP1 DGUOK DNM2 DPM3 ENO3 EXOSC8 FHL1 FLNC GALK1 GFPT1 GNB4 HACD1 HADHA HJV HOXA1 IGHMBP2 KARS1 KCNJ16 KIF1A LAMP2 LDHA LYZ MGAT2 MSTN MYBPC1 MYH8 NGF PABPN1 PGAM2 PHOX2A PMP22 POMT2 RBM28 SBF2 SCN5A SGCB SLC12A6 SLC2A2 SMCHD1 SPG11 TBX5 TK2 TNNT3 TPM3 TUBB2B VRK1

Column: pone.0175343.s001.docx-0-ABCA1
Genes (57): ACADS AGRN ALG13 ALS2 ASAH1 B3GALNT2 CAPN3 CAVIN1 CHCHD10 CHRND COG7 COL9A2 COX6A1 CUL4B DHH DNMT1 DST ELP1 EPM2A FLVCR1 GALT GJB1 GNE HADHB HINT1 HOXD10 KBTBD13 KCNJ18 KIF21A LARGE1 LIMS2 MAPT MLYCD MTAP MYBPC3 MYLK2 NHLRC1 PDK3 PGK1 PHYH PNPLA2 PREPL REEP1 RETREG1 SCN11A SCN9A SGCD SLC22A5 SLC35A1 SMN1 SPTLC1 TCAP TMEM43 TNPO3 TRAPPC11 TUBB3 XK

Column: pone.0175343.s001.docx-0-ABCD1
Genes (56): ACADVL AIFM1 ALG14 AMACR ASL CASQ1 CHKB CHRNE COG8 COL9A3 CP DAG1 DHTKD1 DOK7 DYNC1H1 ETFA FBLN5 FIG4 FUS GJB3 GPD1L HAMP HK1 HRAS INF2 KCNA1 KCNJ2 KIF5A LAS1L LITAF MMACHC MTM1 MYF6 MYOT NIPA1 PDSS1 PGM1 PIEZO2 POLG PRKAG2 PYGL RFT1 RXYLT1 SCN1A SCO2 SGCE SLC25A1 SLC35C1 SMN2 SPTLC2 SUGCT TDP1 TNXB TRIM2 UBA1 YARS1

Column: pone.0175343.s001.docx-0-ABHD12
Genes (59): ACTA1 AIRE ALG2 ANO5 ATL1 B4GALT1 CACNA1A CAV3 CHN1 CHRNG COL12A1 COLQ CPT1A DCAF8 DMD DOLK DYSF ETFB FBP1 FKBP14 G6PC1 GBE1 GK GYG1 HARS1 HNRNPA1 HSPB1 ISCU KCNE1 KCNJ3 KLHL40 LDB3 LMNA MATR3 MOGS MTMR2 MYH14 NAGLU NTRK1 PDSS2 PHKA1 PLA2G6 POMGNT1 PRKG2 PYGM RNF170 SCN1B SCP2 SGCG SLC25A12 SLC37A4 SNAP25 STIM1 TFG TNNI2 TOR1AIP1 TRIM32 UTRN ZBTB42

Column: pone.0175343.s001.docx-0-ABHD5
Genes (59): ACVR1 ALDOA ALG3 APOA1 ATL3 BAG3 CACNA1C CCDC78 CHRM3 CLCN1 COL25A1 COMP CPT2 CRPPA DCTN1 DNAJB2 DPAGT1 ECEL1 ETFDH FBXO38 FKRP GAA GCH1 GLA GYS1 HCN4 HNRNPA2B1 HSPB3 KCNE2 KCNJ5 KLHL9 LDHA LPIN1 MED25 MPDU1 MTO1 MYH2 NDRG1 OPA1 PEX1 PHKA2 PLEC POMGNT2 POMK PRNP RAB7A RYR1 SCN3B SECISBP2 SLC25A20 SLC40A1 SOD1 SURF1 TGFB1 TNNI3 TPI1 TRPV4 VAPB ZC4H2
